Gene lists read by software from the paper's tables and supplementary files (Rummagene). Names were converted to human gene symbols, whatever the organism studied; row order is not kept.

Genes (7): VAV1, GLI1, BCL2, HPRT1, TBP, GLI3, GLI2
Column: main.nxml-Table_1-Gene

Paper: PMC12765065
